Paper: PMC6186792
Gene lists read by software from the paper's tables and supplementary files (Rummagene). Names were converted to human gene symbols, whatever the organism studied; row order is not kept.

Column: fgene-09-00425.nxml--Gene_symbol
Caption: Table **1**  Sixteen important inferred uveitis-related genesJAK3JAK1BTKSYKFGRWNT16WNT3WNT7BWNT7AWNT2BWNT9AWNT4WNT2GLI2ZAP70MAPK8
Genes (16): BTK, FGR, GLI2, JAK1, JAK3, MAPK8, SYK, WNT16, WNT2, WNT2B, WNT3, WNT4, WNT7A, WNT7B, WNT9A, ZAP70

Column: Table_1.DOCX-0-Gene_symbol
Caption: Supplementary Table **S1**  Click here for additional data file
Genes (118): ACTG2, B3GAT1, C2, CARD9, CASP1, CASP3, CCL2, CCL5, CCR1, CCR2, CCR3, CCR4, CCR5, CCR6, CCR7, CD27, CD274, CD28, CD4, CD40, CD69, CD74, CD86, CDH1, CFB, CFH, CNKSR3, CRP, CTLA4, CTSC, CTSH, CX3CL1, CX3CR1, CXCL10, CXCL8, CXCR3, DMD, EOMES, ERAP1, ERAP2, F5, FCRL3, FOXP3, GIMAP2, GIMAP4, GLI1, GPR35, GPR37, GPR65, GZMH, HLA-A, HLA-B, HLA-C, HLA-DQA1, HLA-DQB1, HLA-DRB1, ICAM1, IDO1, IFNG, IL10, IL12A, IL12B, IL12RB2, IL17A, IL18, IL1R1, IL1R2, IL2, IL21, IL22, IL23R, IL4R, IL6, IL7, IL7R, IRF5, JAG1, JAK2, KLRC4, LCE3B, LCE3C, LFNG, LNPEP, MAPK9, MEFV, MIF, MIP, NKAP, NOD2, NPEPPS, NQO1, PDCD1, PDCD1LG2, PSMG1, PTPN22, PTPRC, RAB27A, RALGPS2, RUNX3, SPP1, STAT3, STAT4, SUMO4, TAB2, TBX21, TGFB2, TGFBR3, TGM2, TLR4, TNF, TNFAIP3, TNFRSF8, TYK2, UBAC2, UBE2L3, VEGFB, WNT5B, ZMIZ1

Column: Table_5.DOCX-0-Gene_Features
Caption: Supplementary Table **S5**  Click here for additional data file
Genes (59): AKT3, BLK, BMX, BTK, EGR2, FGFR3, FGR, FLT3, GLI2, HCK, IHH, IRAK2, IRAK3, IRAK4, ITGAM, ITK, JAK1, JAK3, MAP2K2, MAP3K11, MAPK10, MAPK8, PIM2, PRKCB, PRKCG, PRKCQ, PRKX, PTCH1, PTK6, RET, RIPK1, RIPK2, RUNX2, SFRP1, SFRP2, SMAD5, SMAD7, SOX2, SYK, TCF7, TEC, WNT1, WNT10A, WNT10B, WNT11, WNT16, WNT2, WNT2B, WNT3, WNT3A, WNT4, WNT6, WNT7A, WNT7B, WNT8A, WNT8B, WNT9A, WNT9B, ZAP70
